Paper: PMC13802272
Source: Rummagene, which extracts columns of genes from supplementary tables. Genes are given as human symbols even where the study used another organism, and not in the table's order.

Column: v1.xml-Table_A1-CytoHubba
Genes (99): ACTA1, AGRN, AR, BMP1, BST2, CAV1, CCL11, CCL4, CDC42, COL17A1, COL1A1, COL1A2, COL3A1, COL5A1, COL5A2, COL6A1, COL6A2, COL7A1, CTLA4, CTNNB1, CXCL10, CXCL12, CXCL8, CXCR4, EGFR, EPHB2, ERBB3, FCER1A, FCER1G, FN1, FOS, GFRA1, GNAI1, GNGT1, GRB2, HRAS, IFI27, IFI35, IFI44, IFI44L, IFI6, IFIH1, IFIT1, IFIT2, IFIT3, IFITM1, IL1B, IL6, IRF6, IRF7, IRF9, IRS1, ISG15, ITGA5, ITGA6, ITGAV, ITGB1, ITGB3, LAMA1, LAMA3, LAMB1, LAMC1, LAMC2, LCP2, LGALS3, MAP3K1, MET, MMP2, MMP9, MUC1, MX1, NRG1, OAS2, OASL, P4HA1, P4HA2, PAK2, PDGFA, PDGFRB, PIK3CA, PIK3R1, PLAU, PLAUR, PRNP, PTPN12, RIGI, RSAD2, RUNX2, SDC2, SHC1, SPP1, SRC, STAT1, TGFB1, THBS1, USP18, VAV2, VAV3, XAF1

Column: v1.xml-Table_A1-CytoNCA
Genes (100): ACTA1, AGRN, AR, BST2, CAV1, CCL11, CCL20, CCL4, CCL5, CDC42, COL17A1, COL1A1, COL1A2, COL3A1, COL5A1, COL5A2, COL6A1, CTNNB1, CXCL1, CXCL10, CXCL12, CXCL8, CXCR4, DDX60, EGFR, ERBB3, FCER1A, FCER1G, FN1, GALNT12, GALNT18, GALNT2, GALNT5, GALNT6, GCNT3, GFRA1, GNAI1, GNGT1, GRB2, HRAS, IFI27, IFI35, IFI44, IFI44L, IFI6, IFIH1, IFIT1, IFIT2, IFIT3, IFITM1, IL18, IL1B, IL6, IRF6, IRF7, IRF9, IRS1, ISG15, ITGA5, ITGA6, ITGAV, ITGB1, ITGB3, LAMA1, LAMA3, LAMB1, LAMC1, LAMC2, LCP2, MCC, MET, MMP2, MUC1, MUC15, MUC20, MUC4, MUC5B, MUC7, MUCL1, MX1, NRG1, OAS2, OASL, PAK2, PDGFA, PDGFRB, PIK3CA, PIK3R1, PLAU, PLAUR, RIGI, RSAD2, SDC2, SHC1, SRC, ST3GAL4, STAT1, USP18, VAV2, XAF1

Column: v1.xml-Table_A1-MCODE_Cluster
Genes (99): ACTA1, AGRN, AR, BGN, BST2, CAV1, CCL4, CCL5, CCND2, CDC20, CDC42, CDC6, COL11A1, COL17A1, COL1A1, COL1A2, COL3A1, COL5A1, COL5A2, COL6A1, CTNNB1, CXCL1, CXCL10, CXCL12, CXCL8, CXCR4, EGFR, ERBB3, FCER1G, FN1, FOS, GFRA1, GNAI1, GNGT1, GRB2, HRAS, IFI27, IFI35, IFI44, IFI44L, IFI6, IFIH1, IFIT1, IFIT2, IFIT3, IFITM1, IL1B, IL6, IRF6, IRF7, IRF9, IRS1, ISG15, ITGA5, ITGA6, ITGAV, ITGB1, ITGB3, LAMA1, LAMA3, LAMB1, LAMC1, LAMC2, LCP2, MCM2, MET, MMP1, MMP2, MMP9, MUC1, MUC15, MUC20, MUC4, MUC5B, MUC7, MUCL1, MX1, MYL1, OAS2, OASL, PAK2, PDGFRB, PIK3CA, PIK3R1, PLAU, PLAUR, RIGI, RSAD2, SDC2, SHC1, SRC, STAT1, TGFB1, TGFB3, USP18, VAV2, VAV3, VCAN, XAF1

Column: v1.xml-Table_A1-TCGA_DEG_Status
Genes (99): ACOX1, ACTA1, ACTN1, ADH1B, ADH7, ALDH3A2, APP, AR, BGN, CAV1, CCL4, CDC42, CDC6, CDKN2A, CITED2, COL11A1, COL17A1, COL1A1, COL1A2, COL3A1, COL4A1, COL4A2, COL4A6, COL5A1, COL5A2, COL6A1, COL6A2, COL7A1, CSPG4, CTNNB1, CXCL12, CXCL8, CXCR2, CXCR4, CYP27C1, CYP2E1, ECT2, EGFR, FCER1G, FLNA, FN1, FOS, GNAI1, GRB2, GZMB, HRAS, IL1B, IL6, IRS1, ITGAV, ITGB1, ITGB3, LAMA3, LAMC2, LCP2, LEPR, LGALS3, LUM, MAP3K1, MET, MMP2, MUC1, MUC20, MUC4, MYH2, MYL1, NTRK3, P4HA1, P4HA2, PAK2, PDGFRB, PIK3CA, PIK3R1, PITX2, PLAUR, PRKAA2, PTGS2, PTX3, RAB11A, RRAGD, RSAD2, RUNX2, SDC2, SHC1, SIRPA, SMAD9, SOCS3, SORT1, SRC, ST3GAL4, STAT1, SULT2B1, TGFB1, THBS1, TJP1, TNFAIP6, TTN, TYROBP, UBE2C

Column: v1.xml-Table_A1-Unnamed_4
Genes (99): ACOX1, ACSL4, ACTA1, ACTN1, ADH1B, ALDH3A2, APP, AR, BGN, BMP2, CASTOR1, CAV1, CCL4, CCNA1, CCND2, CDC20, CDC42, CDC6, CDKN2A, CEBPB, CFH, CITED2, CMPK2, COL1A1, COL5A2, CSPG4, CTNNB1, CXCL10, CXCL12, CXCL8, CXCR2, CXCR4, CYP27C1, CYP2E1, CYP3A5, ECT2, EGFR, FADD, FLNA, FN1, FOS, GATM, GNAI1, GRB2, GZMB, HRAS, IL1B, IL6, IRS1, ITGAV, ITGB1, ITGB3, LAMC2, LEPR, LGALS3, LRRK2, LUM, MAP3K1, MET, MMP2, MMP9, MUC1, MUC4, MYH2, NTRK3, PAK2, PDGFRB, PIK3CA, PIK3R1, PITX2, PLAUR, PLOD1, PRKAA2, PSMB9, PTGS2, PTX3, RAB11A, RORA, RRAGD, RSAD2, RUNX2, SDC2, SHC1, SHMT1, SMAD9, SOCS3, SORT1, SRC, ST3GAL4, STAT1, SULT2B1, TGFB1, THBS1, TJP1, TNFAIP6, TTN, TYROBP, UBE2C, VEGFC

Column: v1.xml-Table_A1-Unnamed_5
Genes (99): ACTA1, ACTN1, ADAM12, AGRN, AR, BLNK, BTC, CAV1, CAV2, CCL11, CCL4, CCND2, CD86, CDC42, CDK6, CDKN2A, CEACAM1, CLEC7A, COL1A1, COL1A2, CTLA4, CTNNB1, CXCL12, CXCL8, CXCR4, EGFR, EPHB2, ERBB3, F2RL2, FCER1A, FCER1G, FLNA, FN1, FOS, FSCN1, GFRA1, GNA12, GNAI1, GNGT1, GRB2, HRAS, IGFBP3, IL1B, IL6, IRS1, ITGA5, ITGA6, ITGAV, ITGB1, ITGB3, LAMA1, LAMA3, LAMB1, LAMC1, LAMC2, LCP2, LGALS3, LPAR3, MAP3K1, MET, MMP2, MMP9, MUC1, NEFL, NRG1, OCLN, PAK2, PDGFA, PDGFRB, PIK3CA, PIK3R1, PLAU, PLAUR, PTGS2, RAC2, RUNX2, SDC2, SHC1, SIRPA, SMAD7, SOCS1, SOCS3, SPP1, SPTBN2, SRC, STAT1, TFF1, TFF3, TGFB1, TGFB3, THBS1, THY1, TJP1, TLR2, TLR3, TNC, VAV2, VAV3, VEGFC

Column: v1.xml-Table_A1-Unnamed_6
Genes (99): ACTA1, AGRN, AR, BGN, BMP1, BST2, CAV1, CCL4, CCL5, CDC20, CDC42, CDC6, COL1A1, COL1A2, COL3A1, COL5A1, COL5A2, CSPG4, CTNNB1, CXCL1, CXCL10, CXCL12, CXCL8, CXCR4, EGFR, ERBB3, FN1, FOS, GNAI1, GNGT1, GRB2, HRAS, IFI27, IFI35, IFI44, IFI44L, IFI6, IFIH1, IFIT1, IFIT2, IFIT3, IFITM1, IL1B, IL6, IRF6, IRF7, IRF9, IRS1, ISG15, ITGA5, ITGA6, ITGAV, ITGB1, ITGB3, LAMA1, LAMA3, LAMB1, LAMC1, LAMC2, LCP2, LGALS3, LUM, MAP3K1, MET, MMP1, MMP2, MMP9, MUC1, MUC15, MUC20, MUC4, MUC5B, MUC7, MUCL1, MX1, OAS2, OASL, P4HA1, P4HA2, PAK2, PDGFRB, PIK3CA, PIK3R1, PLAU, PLAUR, RIGI, RSAD2, RUNX2, SDC2, SHC1, SRC, ST3GAL4, STAT1, TGFB1, THBS1, TJP1, UBE2C, VCAN, XAF1

Column: v1.xml-Table_A1-Unnamed_7
Genes (99): ACTA1, ACTN1, AGRN, APP, AR, BLNK, CAV1, CAV2, CCL11, CCL4, CD86, CDC42, CDKN2A, CEACAM1, COL11A1, COL17A1, COL1A1, COL1A2, COL3A1, COL4A1, COL4A2, COL4A6, COL5A1, COL5A2, COL6A1, COL6A2, COL7A1, CTLA4, CTNNB1, CXCL12, CXCR4, EGFR, EPHB2, ERBB3, F2RL2, FCER1A, FCER1G, FLNA, FN1, FOS, GFRA1, GNAI1, GNGT1, GRB2, HRAS, IFIT1, IFIT3, IFNGR1, IL1B, IL6, IRS1, ITGA5, ITGA6, ITGAV, ITGB1, ITGB3, JAM2, KIRREL1, LAMA1, LAMA3, LAMB1, LAMC1, LAMC2, LCP2, LGALS3, MAP3K1, MET, MMP2, MUC1, NID1, NRG1, NTRK3, PAK2, PDGFA, PDGFRB, PIK3CA, PIK3R1, PLAU, PLAUR, PRNP, PTPN12, RAC2, SDC2, SHC1, SIRPA, SOCS3, SPP1, SRC, STAT1, TFF1, TFF3, TGFB1, TGFB3, TGFBI, THBS1, TNC, VAV2, VAV3, VEGFC

Column: v1.xml-Table_A4-Protein
Genes (9): AR, COL1A1, EGFR, FN1, IL6, ITGB4, LAMC2, MET, MUC1
